Paper: PMC7887437
Gene lists read by software from the paper's tables and supplementary files (Rummagene). Names were converted to human gene symbols, whatever the organism studied; row order is not kept.

Column: main.nxml--Lesion_lobe
Caption: One to three presumably false positive clusters were identified in 9/30 HVs (70% specificity). **Table 2**  Patient ResultsRFLCRCRPLFRTLT
Genes (5): BLOC1S3 LTA LTF POMT1 RGN
